Paper: PMC9540345
Gene lists read by software from the paper's tables and supplementary files (Rummagene). Names were converted to human gene symbols, whatever the organism studied; row order is not kept.

Column: mmc2.xlsx-Sheet1-Unnamed_0
Caption: Supplemental Table S1
Genes (605): POLR1E, RACGAP1, SATB1, BRD3, EMG1, RNASEH2C, ZSCAN26, PAPOLG, LRIF1, BUD31, PHAX, HMGXB4, ERCC6, LCORL, NFATC2IP, HIRA, PHF20L1, DDX55, ESS2, KMT2A, BRD1, RRP1, EXOSC6, RECQL5, NMNAT1, ZKSCAN4, ZNF384, GPATCH4, LIG3, ARID3B, RBM11, E2F3, MAZ, KDM3B, ZNF483, NFIC, SBNO1, MCM10, FOXK1, SUPT16H, PTBP2, TRIP12, MSL1, CBX5, DNMT3A, ZSCAN21, SMARCC2, SMARCE1, CWC27, RAD21, RBM34, DHX37, WIZ, ZNF280D, KAT7, UHRF1, MTF2, MECP2, CHD1, SMARCB1, MRGBP, BRIP1, TOP1, TMPO, ORC5, RCL1, PIAS4, PHIP, BOP1, GPATCH8, LRRC59, ZNF567, MASTL, ZMYM4, EXOSC2, RFXAP, EZH2, CHLSN, KDM2B, CDCA8, RFX5, CHD1L, BIVM-ERCC5, PARP1, TFAP2A, TRUB1, GATA4, ZKSCAN8, REXO4, TOPBP1, PHC1, HCFC1, HOXD13, SSBP1, UBTF, GABPA, SENP6, SMARCA1, NASP, UIMC1, ZBTB10, PIAS2, SRBD1, NACC1, GTF3C5, HOMEZ, DDX10, RFC4, ORC2, NUMA1, SMARCAD1, CHAF1B, ZNF136, HP1BP3, WDR76, DOT1L, ZNF680, ZNF280C, FEN1, MYBL2, NOP2, SMARCA4, ZNF292, PMF1, VEZF1, GTF2I, POLA2, ARHGEF5, NFIA, CDYL, ZNF462, PHF8, ZBTB35, EYA3, KIF4A, POGZ, BAZ1B, NR2C2, TRIR, GTF3C2, MBD3, ERICH1, RAD23A, MORF4L2, SYNPO, RFC3, KDM4B, CSNK2A1, HERC2, NCBP1, GPKOW, RSF1, RAD51AP1, RFC2, SMCHD1, ZHX3, RREB1, PAX6, RAC1, KIF23, L3MBTL2, ZNF776, WDR82, FRG1, MPG, STAG1, MTA2, PPP1R10, MIER2, PHF14, USP7, ZMYM3, PPAN-P2RY11, ELF1, MEN1, INCENP, RBBP7, BTAF1, PES1, HDAC1, TEAD1, CMAS, KIF22, NOP14, GTF3C4, RAB14, SUV39H1, TPX2, ZNF644, CHD5, FOXK2, RB1, RAD23B, PHF12, UBE2O, THOC3, ZNF146, DDX41, GTF2E1, CHD3, DNTTIP2, SCMH1, MSH6, SMC1A, SPEN, ZNF592, GNL3, TCF7L2, DDX31, MKI67, RAI1, CHD8, CBX1, SENP7, ZNF362, RNF168, DDB1, ZNF12, BBX, EHMT2, DMAP1, UBN1, PIAS1, RFXANK, EXOSC8, FSIP2, CENPV, MAX, POLA1, KAT6A, IWS1, SDE2, SGO1, GATAD2A, ARID2, SURF4, GATAD2B, HDGFL2, MTA3, DNTTIP1, LRRC41, CIC, KDM1A, AFF4, MEAF6, WDR70, SETX, DHX8, METAP2, NKAPD1, TOP2A, IPO7, MBD4, KNOP1, PCGF1, TRMT6, ZEB2, RBAK, RECQL, DEK, CTDSPL2, LYAR, DDX24, BAP1, INTS12, NOL7, BOD1L1, TAF1, GNL3L, C9orf78, PDS5B, CFDP1, OGT, UBN2, ZSCAN18, CASZ1, RBBP4, UTP4, PWWP2A, BIRC5, ZNF226, HOXA10, MORF4L1, PRDM2, RRP15, CDCA2, ZBTB21, RLF, CSNK2B, CHD7, TAF3, MIS12, HAT1, CENPC, WDR5, ZBTB40, PIGK, RING1, ZC3H18, CHD9, PHC3, RNPS1, RBPJ, DCUN1D5, BRPF1, MLH1, BRD2, C5orf24, ANLN, RADX, BCORL1, POLH, CSN2, GLYR1, DIDO1, NSD1, KPNA2, PRDM15, TAF4, ZNF24, KAT8, LIN9, DDX54, TAF2, SMARCC1, ZHX1, RAD18, HOXB9, LIN54, NSMCE1, ARID4B, INO80, UNG, ATP5MG, RPA1, USF1, SAMD1, CTHRC1, RBBP5, NSL1, KDM4A, FAM169A, ZFP91, KIF20A, BCL7C, CENPT, CBX8, PHF2, KIF18B, GTF2F2, KMT5A, KDM1B, TECR, ELOA, NCBP3, GPATCH11, ZMYND11, NFRKB, SNAPC4, DLGAP5, POU2F1, ORC4, CDC27, NUSAP1, KPNA1, USP3, GPX4, MORC2, BRD4, APEX1, RBMX2, XRCC6, TRRAP, CABIN1, FOXJ3, PHF3, NPAT, SMARCA5, BMI1, MLLT6, RNF169, NHP2, PINX1, RNF220, ING5, ASF1A, PUM3, TBL1XR1, NTHL1, SHPRH, EMSY, TFDP1, ZNF813, SMARCD2, BARD1, FBXO38, ZBTB11, CHD4, ATAD2B, ZNF770, KDM3A, PRPF31, NSD2, SSRP1, BRCA1, BCCIP, ARID3A, EBNA1BP2, USP39, HDGF, RFX1, ZNF570, STAG2, HMGB3, SIN3B, MORC3, MSH3, ADNP2, DHX16, KDM2A, SUZ12, TRMT61A, ZNF649, DHCR7, TCF20, USP48, STEEP1, CHAMP1, ZNF281, SCAF11, SETDB2, SUMO3, ZBTB9, PIN4, ZCCHC9, CCDC71L, UHRF2, FLI1, TADA2B, CHAF1A, SGO2, GNL2, ZNF174, ZNF780A, AURKB, PBRM1, HIRIP3, CCDC86, CBX2, CACTIN, NIP7, PDS5A, BPTF, RIOX2, JMJD1C, ZNF148, ZNF512, DAXX, ZMYM2, NME1-NME2, MGA, ZNF512B, ZNF711, MIER1, PITX1, CSNK2A2, BAZ2B, ELF2, WRN, KIFC1, RAD54B, TIMELESS, HMGN5, WDR43, BRD7, LANCL2, RRP1B, FAM50A, CUX1, ZNF184, HIVEP1, MGMT, NAT10, UBR7, NIPBL, FSAF1, ZFP82, DNMT1, BAZ2A, ABRAXAS1, BRD9, PSMA6, HDGFL3, MPHOSPH8, RNF2, MYSM1, VRK3, TSR1, NEDD8-MDP1, SLC4A1AP, ACTL6A, SMC3, ANAPC7, DPY30, NOL4, KDELR1, ATAD5, CIZ1, CHD6, NKX2-1, RIF1, ZNF451, ARHGAP11A, ASF1B, WAPL, SRRM1, GTPBP4, DNAJC9, INTS1, ZNF845, KIF20B, MIS18BP1, ADNP, WDR12, EHMT1, GATAD1, BCOR, CALR, NR2C1, LRWD1, ZFP1, SUV39H2, ZBTB24, TUBA1B, SRCAP, CBX3, SLX9, YY1, ATAD2, KRT10, MSH2, NSD3, JADE3, THYN1, MTA1, XRCC5, TMA16, SIRT1, SOX9, KIAA1143, TRIM24, RFC5, RFC1, NELFB, HLTF, FANCI, CBX4, HMG20A, EED, PCGF6, BLM, CCNL1, TSHZ3, ATRX, GTF3C1, MPHOSPH6, ARID4A, DLX6, CCNT1, SCML2, KDM5A, MIDEAS, NOP58, SMC6, IPO5, PMS1, XRCC1, FLYWCH1, ZNF8, PPM1G, TOP2B, BAZ1A, VRK1, MDC1, DEAF1, FOXC1, NVL, ILKAP, SUB1, PCYT1A, PPIL2, HDAC2, XPC, GTF3C3, CHD2, PSIP1, QSER1, SIN3A, BRWD1, SPIN1, MED1, DAP3, HELLS, AHCTF1, CDK11B
